Paper: PMC12128731
Source: Rummagene, which extracts columns of genes from supplementary tables. Genes are given as human symbols even where the study used another organism, and not in the table's order.

Column: RESP-30-523.nxml-TABLE_2-Genetic_analysis
Genes (15): SFTPC CSF2RB USB1 RNF31 PARN RTEL1 PCYT1A DKC1 TERT SFTPA1 ABCA3 ZCCHC8 SFTPA2 STING1 NHP2
